Paper: PMC12411337
Gene lists read by software from the paper's tables and supplementary files (Rummagene). Names were converted to human gene symbols, whatever the organism studied; row order is not kept.

Column: 262_2025_4145_MOESM2_ESM.xlsx-Sheet1-names
Genes (139): ACTB ADAM19 AHSA1 ANKRD10 ANXA1 ANXA2 APOBEC3G ARID5B B2M B4GALT1 BTG1 C1orf56 CACYBP CCL5 CD2 CD38 CD4 CD52 CD55 CD69 CD74 CD8A CORO1A CREM CST7 CTLA4 CXCR4 DNAJA1 DNAJB1 DUSP4 EEF1A1 EIF4A1 EMP3 EZR FOS FOSL2 FTH1 GAPDH GK GPR183 GZMA GZMB GZMK HAVCR2 HLA-A HLA-DRA HLA-DRB1 HLA-DRB5 HSP90AA1 HSP90AB1 HSPA1A HSPA1B HSPA8 HSPB1 HSPD1 HSPE1 HSPH1 ICA1 KLRK1 LMNA LYST MCL1 MT-ATP8 MT-CO1 MYADM MYL12A NKG7 NOP58 NR3C1 NR4A2 OAZ1 PABPC1 PDCD4 PIM2 PLIN2 POLR3E PPP1CB PRF1 PTMA RGCC RGS1 RPL10 RPL10A RPL13 RPL13A RPL18A RPL19 RPL21 RPL28 RPL3 RPL32 RPL34 RPL4 RPL5 RPL9 RPLP2 RPS12 RPS13 RPS14 RPS18 RPS25 RPS3 RPS3A RPS4X RPS6 RPS8 S100A11 S100A4 S100A6 SARAF SAT1 SH3BGRL3 SIRPG SLA SLAMF7 SLC2A3 SLC38A2 SOD1 SPOCK2 SRGN STIP1 TBC1D4 TCP1 TIGIT TLK1 TMSB4X TNFAIP3 TNFRSF18 TNFRSF4 TPT1 TSC22D3 TXNIP UBB UBC VIM YPEL5 ZFAND2A ZFP36 ZFP36L2
